Source: Rummagene, which extracts columns of genes from supplementary tables. Genes are given as human symbols even where the study used another organism, and not in the table's order.

Genes (9): ADM, EFNA4, GDF15, HAVCR1, LGALS4, NPC2, SPINK1, TNFRSF10A, TNFRSF10B
Column: 12933_2025_Article_3035.nxml-Table_3-Target; 12933_2025_3035_MOESM3_ESM.xlsx-Supplementary_Table_10-Supplementary_Table_10_Node_degrees_of_key_proteins_in_the_STRING_protein_protein_interaction_network

Genes (154): ACVRL1, ADAM9, ADAMTSL2, ADM, AGR2, AGRN, AMBP, ANG, ANGPTL4, AREG, ASGR1, ASGR2, ATRAID, B4GALT1, BMPER, BTN2A1, BTN3A2, CCL15, CD14, CD27, CD274, CD300C, CD300E, CD302, CD4, CD5, CD59, CD74, CD83, CDCP1, CGREF1, CHCHD10, CHCHD6, CHI3L1, CHRDL1, CKAP4, CLMP, COL18A1, COL6A3, COLEC12, CSF1, CST3, DLL1, DSC2, EDA2R, EDN1, EFCAB14, EFEMP1, EFNA1, EFNA4, EPHA2, F9, FABP1, FABP4, FAM3C, FBLN2, FSTL3, GDF15, GFRA1, GM2A, GPR37, HAVCR1, HAVCR2, HIP1R, HSPG2, IFI30, IGF2R, IGFBP4, IGFBPL1, IL10RB, IL18R1, ITGBL1, KLK11, KRT19, LAIR1, LAYN, LGALS1, LGALS4, LGALS9, LILRA5, LRP11, LTBR, MMP12, MMP7, NBL1, NECTIN2, NECTIN4, NEFL, NPC2, NPDC1, NT5C1A, OCLN, OSCAR, PALM2AKAP2, PGF, PI3, PIGR, PIK3IP1, PILRA, PILRB, PLAUR, PRAP1, PRSS8, PSAP, PTGDS, RARRES2, RBFOX3, REG1A, REG1B, REG3A, REG4, RELT, RNASE1, RNASE4, RNASE6, RNASET2, RNF149, SCARB2, SEL1L, SEMA3F, SEPTIN8, SHISA5, SIGLEC10, SIRPB1, SPINK1, SPINK4, SPON1, SPON2, ST6GAL1, TAFA5, TCN2, TFF1, TFF2, TFF3, TGFA, TGFBR2, TNFRSF10A, TNFRSF10B, TNFRSF11A, TNFRSF11B, TNFRSF12A, TNFRSF14, TNFRSF19, TNFRSF1A, TNFRSF1B, TNFRSF4, TNFRSF9, UMOD, VSIG2, VSIG4, VWA1, VWC2, WFDC2, YAP1
Column: 12933_2025_3035_MOESM3_ESM.xlsx-Supplementary_Table_7-Supplementary_Table_7_Mediation_triangles_among_biological_aging_proteins_and_triple_CRM_disease

Genes (8): ADM, EFNA4, GDF15, HAVCR1, NPC2, SPINK1, TNFRSF10A, TNFRSF10B
Column: 12933_2025_3035_MOESM3_ESM.xlsx-Supplementary_Table_9-Unnamed_5

Paper: PMC12802307
